Paper: PMC11751519
Gene lists read by software from the paper's tables and supplementary files (Rummagene). Names were converted to human gene symbols, whatever the organism studied; row order is not kept.

Column: mmc1.pdf-7-Analyte
Genes (35): TNFRSF9, IL17C, S100A12, CCL25, MMP10, SLAMF1, TNF, OSM, CCL19, CD40, IL10RB, TNFSF12, CX3CL1, DNER, CSF1, IL10, CST5, CD8A, VEGFA, KITLG, GDNF, CCL3, CXCL9, CCL4, CCL13, IL20RA, CCL23, STAMBP, CXCL11, CXCL1, IL18, SIRT2, CD5, IL6, CCL28

Column: mmc1.pdf-8-Analyte
Genes (24): IL7, LIFR, CXCL10, CCL11, IL17A, AXIN1, HGF, CD244, SULT1A1, FGF19, CXCL5, ADA, CCL20, TNFSF14, TNFSF11, CDCP1, TNFSF10, CCL7, CCL8, CD6, CCL2, TNFRSF11B, CXCL6, IL10RA
